Gene lists read by software from the paper's tables and supplementary files (Rummagene). Names were converted to human gene symbols, whatever the organism studied; row order is not kept.

Genes (1912): CRABP1 HUNK PLA1A CEACAM5 CCDC8 EPPK1 TEKT5 MAPK4 CRYAB ITIH3 SOX1 CDH19 BCL11A KIF5A PI16 SORL1 LCE1C ITGB8 SCNN1B CCL18 VEPH1 BCL11B CLCA2 DCT WFDC2 SCN9A AIM2 LAMC2 KLK9 NFASC ACKR1 F5 LRRTM2 KPRP CMTM5 CMBL TTLL6 LIPH ABCC11 DHRS2 SCRG1 TF TP63 SORBS2 VIT LAMA1 KIF1A CPA4 CYP11A1 MMRN1 CTNNA2 C1QTNF3 PRDM13 S100A2 CD6 RORC ADGRB1 C10orf90 MAGEA9B POF1B GAGE4 POPDC3 PADI2 TLX1 CCL22 TGM3 ARHGEF37 PRKG2 GFRA3 MPV17L TINCR PHF21B LY9 MT1G CHL1 CAMSAP3 GTSF1 GZMB PCYT1B NECTIN3 CCR5 SCARA5 MAT1A BANK1 HLA-DQA1 MPPED2 KYNU PRKAA2 CCR2 ANGPTL4 PCDHA7 RYR2 ST6GALNAC1 RUNDC3A LOXL3 BNIPL IL1B BAGE LDHC NRCAM CXCL5 KRT10 AQP9 CLEC2L MAB21L4 KRTAP19-1 TESPA1 CRLF1 POU3F2 ACAP1 SLC17A9 ZBP1 SPOCK1 SP5 SYNPR WNT16 CXCL8 TTLL7 PEG10 LINGO2 SDR42E1 NUDT10 CXCL14 CD1C CHRNB2 ME1 SLC6A14 GFOD1 HR STK32A FRZB IGFBP5 OR7A5 HOOK1 CYP4F22 SAMD3 FHAD1 CFAP61 SLC9A7 SOX11 CYP19A1 WNK2 GRHL2 IGF2BP1 SDR16C5 GRIP1 CA6 CNTN3 EPHA1 WIPF3 TKTL1 CITED1 C2orf72 PLPPR4 SERPINB7 LRRN2 KLK2 SARDH OCA2 SHANK2 CXCR3 CDH1 ZNF280A CNDP1 FAM178B ACOT11 CPXM2 TLCD4 BNC1 TMEM158 RNASE7 SIGLEC12 NUDT11 MYRIP EPN3 BDNF ITGA7 COL19A1 CACNA1H CHGA SPN WDR17 RIMS2 FIBCD1 S100A8 CTSW ITLN2 CWH43 COL22A1 DNAJA4 CLCA4 TIGIT SLCO5A1 ASTN1 UGT2B7 KIT MAPT GPR15LG DOK5 MS4A1 PWWP3B NGFR FBLL1 KANK4 GALNT14 GATA3 THBS4 FLRT3 CEMIP HOXA3 B4GALNT1 PCDH9 LRRTM4 FCRL1 OVOL1 ACTL8 GNAO1 CCR7 ISL2 ASB11 ADAMDEC1 THBS2 WWC1 GBP4 SEC14L4 KRT2 APCDD1 NCAM2 MAGED4 ABCA6 CARD11 SCUBE2 OCIAD2 PDIA2 FASLG MFAP5 PCDHA10 PTPN22 PLA2G5 KCNG1 ADGRL3 LRCH2 PRAC2 COL4A5 TNFSF12-TNFSF13 KCTD14 TRHDE SV2A GSG1L RYR1 CD79B TMPRSS4 RBP5 DCDC2 OR2A7 HHATL PROM2 SPRR2G TAF7L SLC27A3 FGF5 CCL21 CIMIP2C EPHA3 FNDC1 LGI4 SLC34A2 RDH12 DNASE1L3 SLC39A2 TRAT1 LRRC8E ANKRD22 BCHE FCGBP MEIOB SOX2 GLB1L2 LRATD2 PYGL CRCT1 SULT1C4 HSPB8 PTPRC PPP1R1A TRIM51 RBP4 CPN1 SOSTDC1 MMP8 PLCH1 F2RL2 OMD PTPRU LRRN1 CD69 LRRTM1 WNT2 PNMA3 AGT VPREB3 LAMC3 PPL PKP3 ITGBL1 KLHL35 PKIA CXCL1 SLURP1 GGT6 PLXNC1 DES HCN2 DCAF12L1 PRELP TPTE SCUBE1 IP6K3 RPTN DPY19L2 NFATC2 PLD4 TBC1D3G ALDH1A2 SLAMF9 PRRT4 LIF ZSCAN23 BMAL2 PTK6 TPD52L1 FOXL2 ITK SIGLEC8 SPRR2D ARHGEF35 GREM1 FXYD1 NGEF ATP12A NKX2-4 WFDC12 FOXF2 JSRP1 HTR2B GPR87 LILRA3 PSG4 ZIC1 BTLA PAX5 SMOC1 FMO2 ADAM11 ACAN MCTP2 IGDCC3 LCE3E SSX2 LAX1 BFSP2 LBP LY6G6C HPGD PRDM7 CEACAM6 SFRP2 SEZ6L2 ATP2B3 LPAR1 CD70 PTGIS FAM163A GSTT2 SPINK5 PEX5L GOLGA8B VXN POU2AF1 GRIK2 LCTL DLX3 RGS11 NRTN C14orf132 PTPN20 SV2B ROPN1 CPA2 EDA2R GBX2 LIN28A EIF1AY UGT8 KRT6B RDH8 HS6ST2 DPP6 TCERG1L BMP2 PCDHB6 FUT3 FCAMR NPTX1 NMRK2 CNTN4 PI3 MYCN TSPAN5 NKX2-5 ANO5 CCDC181 TAFA5 BEX1 OPLAH AKR1C1 GSTT1 SYCP2L FXYD7 RAPGEF4 HIF3A OLR1 NEURL1 CXCL11 NALF2 LOXL4 HSD11B1 EGF GPX2 TDRD9 HAND2 TFAP2B SLC5A4 CRYBG2 WNK4 DMKN CYP39A1 PDCD1 CPEB1 TRIM67 ZNF229 SLC6A15 IL21R CAPN3 ANGPT1 SAA1 CT55 PTPN3 LMX1B SCNN1A LRRC61 SHISAL1 STRA6 S100A14 NLGN4Y SSX1 TSPYL5 SOX9 AQP5 CACNA1D KRT13 NSG1 ITIH5 DLX2 AARD ABHD12B SLC45A2 ITGB3 RASGEF1A PRODH CST5 IDO1 LAG3 SFN MAGEL2 CRTAM DUOX1 LRRC17 RBM20 PNMA2 PTPN7 SACK1B NPM2 DEFB1 TAGLN3 NLRP2 PPP2R2B ADAM22 ALOX15B PCDHA6 PLPP4 TBX18 LTB PNMA8A ITGA10 PKP1 OR7C1 FRMD5 FAM133A ZFY CNKSR2 PSAT1 LPAR3 CYP4F11 SERPINB2 INSYN2B CERS3 RLBP1 CRACR2A CFI CREB5 CACNA2D1 GAD1 EBF3 IL33 EDIL3 KLK8 LPL CD8B UNC80 PIP5K1B RNF182 ONECUT1 NOTUM HKDC1 HES2 RAP1GAP2 KLHDC8A ADCY5 PRIMA1 GSDMA NTS NELL1 IL12RB1 TDRD12 PAGE2B FABP7 MGAT5B DSP ZIC2 LY6K ALDH1A1 CCL5 ZIC4 GATA4 COL2A1 TESC STMN2 NECAB2 TMSB4Y TNNI1 CTTNBP2 PRF1 S100A7A PCSK1N SHISA2 FCMR ADGRG6 SLC38A8 CTAGE9 RBPMS2 TNK1 SLAMF6 FGFR3 GRIK3 BMP8B PHACTR3 CXCL13 ANXA8 PCSK1 GABRA5 MET SEMA3A COMP LRRC4B FMO1 AK5 FLNC ARC HOXA10 IGFBP2 ATP6V0D2 GPR143 GPR174 CD5 HS3ST5 MDFI AFF2 BIK FRAS1 CRNN MAGEB2 ANO9 ASPRV1 SLC5A12 PTX3 KCNJ10 KLRC2 GABRR1 FOLH1 KRT14 ZNF536 MAGEA6 PCLO NRG3 MAGEA2 DDX25 MRGPRX4 PLIN1 NKX2-8 CD3E PPP1R1B MLPH CACNG4 GAPDHS LARGE2 DDIT4L CNTNAP3 ARFGEF3 NIBAN3 MUCL1 VCX3A PLA2G4E PCDHA11 CD52 OLIG2 PDE11A IL12RB2 LY75 GABRB3 MAGEA1 ETV7 NTRK2 ARHGAP8 DPP10 TM4SF19 SPON1 HCN1 LMO3 SH2D1A S100A1 TMPRSS9 PERP DSG3 GRIA1 AKR1C2 CYSLTR2 PTPRH FXYD3 KIF5C KIF25 RGL3 SH3GL2 KLRB1 HMGA2 CASP14 KNDC1 ZNF667 BIRC3 AQP4 RIMS4 CES1 TUB CSAG3 DSG1 KRT4 TSPAN10 SLC30A2 PIK3CG AFAP1L2 BMX MYEOV SFTPC VTN HOXB9 MAL DNAH9 EFHD1 NCF1 CORO2B ICOS CHRNA1 KCNA2 PDK4 NIPAL4 NAP1L3 SPRR1B DPT S100A4 ERP27 RPH3A PCDH20 RPS28 MTCL3 KRTDAP INA MDGA2 ADAM28 TNNT1 ESRP1 NOX4 HOXB13 NR4A3 TTR SLC6A17 SEPTIN3 GJB5 IL1RAPL1 CTLA4 SYT13 KRT15 SLC9A3 CCN5 OGN HORMAD1 GNLY KCNIP1 ELOVL4 PIANP TBC1D10C SHANK1 SKAP1 ANGPTL7 PNMA5 NDRG4 IFNG HTN3 MUC15 KRT1 FLRT1 ABI3BP MLIP PAK6 WNT4 KIF17 FGF1 CLUL1 ST8SIA5 CYP27C1 ENTREP2 RND2 CADPS NALCN PASD1 SLC4A4 PON3 WDR72 KCNA3 MYO5B SIRPG SYT1 SNCB DACT2 ALOXE3 DNAJC12 ATP1B2 AZGP1 TPSB2 KRT7 PTCHD4 ARSI CLIC3 BRSK2 NLRP11 KRT79 CRYM ASB4 MFAP2 ZAP70 HOXC13 ADGRG2 FCER2 CADM3 ARHGAP6 SCML4 CYP2J2 NCCRP1 CLDN14 CLMP FAM184A NRXN1 COL11A1 AKR1B10 CHI3L2 BMP7 RNF128 HAPLN1 GMPR SYCE1 CD3G ANXA8L1 ETNPPL RNF212 MFAP4 PLA2G4D FSTL4 MST1R NKG7 NLGN1 CCNA1 CEACAM1 PRAME TSTD1 DLX6 NCAM1 ITGB6 PLA2G4F SCGB1D2 RHCG FMN2 CALB2 ATP8A1 MMP3 SLC35F1 FAM184B PTGES LHX2 MMP10 CALML3 HSH2D ACCSL PCDHGA12 PLAAT4 DGKI AGMO ELF3 ZNF365 NRXN3 OSR1 SLC25A21 OLFM1 MMP12 AQP3 CLCN4 CSAG2 EPHA5 INSYN1 PLPPR1 TNFRSF17 POSTN PCDHAC2 KCNN2 GPC4 SLAMF7 QPCT SH3RF2 FOSL1 ELN MRAP2 TMEM100 HLA-DOA SIGLEC10 RTN4RL1 CYP1A1 NRXN2 SPATA18 PCDHA5 SUSD5 GP1BA ARHGAP20 PRG4 SPATS1 CASKIN1 DSC2 EYA1 CXCR6 HOXC11 SERPINB13 NDST3 CHMP1B CPNE7 HTR2C ANO3 MLANA FCRL2 TSPAN11 SLC13A3 NAA11 ITGAL CST1 DTNA MAGEA3 CHI3L1 CTNND2 FOXL2NB PCDH10 BEAN1 COLEC11 PLXNA4 TRIM63 LCN2 TYR TNFRSF13B SERPINF1 CDH15 ABCA9 PLAC8 DSC3 NR2E1 IL2RG MELTF NBPF4 HS3ST2 TNFRSF10D P3H2 ABCB4 FGFBP2 CDH7 TMEM171 INAVA GDF15 DUSP15 NPTX2 SERPINB3 COL17A1 NRAP PLCB4 FOXD1 MAOA MAPK8IP2 MAGEA12 SPINT1 GPRC5A PCDH7 TSPAN7 CLDN4 NEFM ALK NPY1R ISM1 CSTA KLK5 SHROOM3 ICAM5 TMPRSS11D NRN1 MYO7B XAGE1B POU4F1 OLFM2 PAGE1 CSPG5 ZNHIT2 PYHIN1 KLHDC9 GPR158 IHO1 GPR37 DIPK1C MGST1 MMP1 FOXP2 PI15 SLC5A1 ST6GALNAC5 HOXD11 TMEM215 MOXD1 DCANP1 ITGA8 PDE3A MCOLN3 NKX2-2 FCRL5 CHST9 WT1 C1orf116 KLHL14 TMPRSS13 SPTSSB VAT1L C16orf89 CD177 RPS4Y1 DAZ1 CD5L EMILIN3 RHOV TRPM8 MIA KRT16 TBX21 LYPD6 MYOC CLDN1 HOXC10 COL11A2 CHGB ABCC2 ACTN2 NKAIN4 TNFRSF9 LIN28B MUC7 MCHR1 PKLR ADGRV1 SYT5 ADCY2 ART3 ZNF662 NECTIN4 BHLHE22 NEFL FAM131B ILDR2 ITGAD KLHL4 KEL DNALI1 ENTHD1 PAGE5 SYT3 TAFA3 CLEC10A NMU ZNF334 SHISA3 GPM6A GZMK CDKN2A LRRC15 PGCKA1 IFNLR1 EFS TPSAB1 CBLC L3MBTL4 SFTPB TRIM29 DMBT1 B4GALNT3 CRTAC1 MAEL CXCL9 GOLGA7B ANKS1B GDF1 IFI44L PALM3 C6orf141 GNAL CD8A HBB KRT80 NEFH FREM1 IL22RA1 SFRP5 PCDHA4 RHOD TRPM1 RASAL1 PKD1L2 CSMD3 CKMT1A GABRA3 CHIT1 ENPP5 VGF KREMEN2 TUSC3 MAGEB1 SCIN ADD2 LYZ SOX6 LRP2 TCEA3 SPP1 PLPP2 TEX15 DCX PROM1 PYROXD2 VCX PPARGC1A PLPPR5 MYH14 PTPRZ1 ADIPOQ EDN3 CR1 GLRB BAIAP2L1 LYNX1 KRT75 HOXB8 PRSS35 CTAG1B DYNC1I1 BMPR1B LGI3 SH2D4A EMID1 HOGA1 ZBED2 S100A9 KLHL30 BCAN ONECUT2 IFI27 NAT16 PRSS12 KRT27 NXPH4 NUGGC SYT14 LCE2A MMP7 PCDHB5 APBA2 PPP1R3C PNOC NTN1 PHYHD1 PPP4R3C SLC7A4 SELE TNS4 TIMP4 HTRA3 ANO4 GPD1 NDP KLRK1 SLC44A5 TFF3 MMP13 DLX1 SEMA3B HBA2 PCDHA3 CNR1 COL20A1 PPP1R14C TMEM47 PCSK9 AP1M2 FGL2 UBXN10 ENPP4 HPN MAL2 TGM5 TMEM184A TFAP2C DPYSL5 CARMIL2 CYB5R2 TCN1 CD48 C19orf33 KLK7 SULT2B1 ABCA8 PPP2R2C FDCSP CHRM1 ZFHX4 GALNT13 SYCP2 KLK10 LGALS12 ARX CAPN6 FSD1 CA9 CD2 KCNN1 NTSR1 PRND DKK1 TRABD2A CLGN MAST1 CLDN11 SLC5A10 PTGDS MYOZ2 NPW ADGRB3 KCNN4 KCNH1 CD96 GAGE1 CCL8 NEGR1 RSPO4 DMRTA1 PITX2 RIPK4 ACOX2 HAP1 KLK4 ITGA4 HTN1 CYP24A1 VCY LCE2C MS4A15 WASF3 PIGR FCRLA CDO1 COL10A1 AS3MT ERAP2 KRT77 KIRREL2 ADH1B MAP9 SNORC SLC24A4 SLC26A4 MMP16 ALOX12B PLIN4 NTM GAGE2A FMOD VAX1 EFNB3 SALL4 ACSS3 DUSP9 PTPRN TUBA8 FAM181B CAPNS2 ACP7 KRT23 SLC30A8 SHC2 PLCH2 TMEM151A NOVA1 CNNM1 GSTM1 KCNJ13 PNLDC1 LDB3 ZFR2 KLF14 DIO2 SCRN1 RSPH9 KCNMA1 TMEM132D IRF6 MAG BBOX1 CPED1 OLIG1 DNER ABCB5 INHBA GPC3 GABRA2 SACK1C TENM2 PMEL SSUH2 ALOX15 TMEM163 CHRDL1 HRK AKAP6 PCDHGB5 RASGEF1C SP140 ITGB4 RGS1 SOX8 CIITA CHADL TUBA3C GALNT5 ARPP21 LCE3D ZNF831 SLC38A1 FABP4 MARCO LONRF2 TMEM156 JPH4 GALNTL6 DSC1 SERPINA3 RCOR2 PCDHB16 FGFBP1 KLK11 TTYH1 UCN2 CHRM3 SORCS2 ANKRD30B PLA2G2A BEGAIN EEF1A2 A2ML1 SYT6 SLC24A5 CAPG SLA2 CCL19 SACK1A PPP1R9A CRB1 MORC1 CHRNA6 ALDH1L1 EPHA4 NOX5 CD1A MT3 PAX9 MSI1 NKX6-1 SALL1 CYP7B1 ALB C1QL4 CYTIP CD27 TRIM58 SPRR3 CDH2 KRT6C ANKRD45 CNIH3 SORCS1 B3GALT1 SNAP25 ARHGEF5 RAMP1 CST7 JAKMIP1 CNTN6 EVPL CNFN LRRN4CL SERPINA12 BPIFB1 PRTG MCF2 PRUNE2 TOX RARB DNASE2B HLA-DQA2 CACNA1B SLITRK2 XCL2 IL17D IL7R HSPB2 PRR5-ARHGAP8 RELN FGF2 DNAH2 PCDHB2 TIMD4 PCDHGB7 DMRT2 EHF LILRB1 LTF GHR SCUBE3 SPRR2E CDK15 GZMA ZNF521 ESPN HECW1 RAB17 FLG2 IGFL1 PKNOX2 GFRA1 CYP26A1 AREG ATP1A2 POU3F1 IRAG2 CDKL2 GAGE2D PLAAT5 OMG LRP4 APOC2 PRKCB SCG3 SHC3 CD3D UBASH3A PITX1 ESRRG CD79A CCL14 ACSBG1 MTARC1 MAGED4B TMEM59L ZBTB7C SLC22A3 IVL CA14 TMEM45B FERMT1 PCDHB3 GDNF MAGEC2 FGF13 BAAT TFPI2 ADGRD1 ALDH3A1 BARX2 JCHAIN TP53TG3B ELFN2 PCSK6 PHKA1 CENPV CLEC4E MYBPC1 HSPB7 RASGRF1 DZIP1 GABRP FBXO27 LRFN5 P2RY10 CT45A3 EPS8L2 FLG GNG4 KLK13 ITIH6 DLGAP1 BPIFC PKP2 THRB DNAI3 BHMT2 BMPER SLC1A1 OLFM3 CXCL10 HLA-G PANX2 GABRG3 SLCO1A2 PCDHA13 EXTL1 PGAP4 SYTL5 HAL TFCP2L1 SCEL PIEZO2 GFRA2 AHNAK2 ADGRG5 GJB6 ATRNL1 SPRR2B CAMK4 SPATA31A1 PLN COBL DUOXA1 ERBB4 EBF4 KCNJ12 PLEKHB1 MLC1 NKX3-1 MRGPRX3 NELL2 SERPINA5 BAIAP2L2 PPAN-P2RY11 GLRA2 MYLK3 BIRC7 EPHX4 CST6 ATP10B MUC5B CDH3 PRLR UCHL1 ADRB1 LHFPL3 ZNF560 TNFRSF11B SPTLC3 PKHD1 GAL3ST1 CXCR5 GLDC TMEM40 CR2 LRAT SLC16A9 EPHX3 VSTM2L PRSS16 ARG1 CTAG2 RAB25 EREG ATP6V0A4 PDE9A ZFP57 PNPLA3 CFAP91 FZD9 BICDL2 LGALS7 ASPN SLITRK5 PCDHGA10 MEST EGFR PRSS21 LYPD3 CST2 MAOB ST8SIA6 RNF175 PODNL1 TSPAN8 S100P MAGEA11 FGFR2 FGF9 LYPD1 HEPHL1 GZMH BAALC STAC2 THEM5 LCK THNSL2 DCSTAMP C7 APOD PSCA IKZF3 KCNK1 STUM CGNL1 ELOVL7 CYTL1 CD24 PLCXD3 HOXA7 SOD3 MYT1 HNF4G BLK SACK1F ANXA3 DSG2 PTPRCAP COL7A1 MMP2 ANK3 ATP8A2 DLL3 MT1A TRPV4 ECRG4 SLITRK6 CAMK1G FST ACP3 KIAA1549 MAGEA4 PLAAT1 ZNF208 POU3F3 ERVFRD-1 SPTA1 CA12 IRX6 HLA-DOB GPAT2 TRIL CTSG CLU CA8 TGFA MGP SELENBP1 CCN6 CPS1 KCNQ5 HLA-DRB5 SPIB MPP7 CD7 RADIL PLCB1 SPRR1A ADCY8 SSX4 HAPLN4 PLA2G2D KCNK2 DAPL1 KCNH2 PDLIM4 REG3G ZNF750 CT45A5 SELL IL36RN LCE2B GBP6 MMP9 GRIA2 SERPINB4 ADAMTS3 GABRG2 KIR2DL4 MNX1 DDX43 KCNA6 PCSK2 KLRD1 OGDHL PLEKHS1 GPR171 FSTL5 GBP5 FAM135B IGSF9 PDZK1IP1 PRSS22 CCL20 HLA-DQB2 MEGF10 MAGEC1 NTNG1 MID2 WFDC5 TNC SPESP1 GPC6 FCN1 ABCA13 SLC24A3 HPSE2 ZNF683 PTN IL13RA2 RNF43 SLC38A11 MAP7D2 GAGE12D MT1M PRSS3 GAGE2B KCNMB4 CDKN2B HOXD13 SEMA3E GRIA4 COL9A3 B4GALNT4 LAD1 DDX3Y FAM25A CDHR1 SLC7A11 HP SLPI SULT4A1 PCOLCE2 RAB3B ISL1 NR0B1 LGALS2 CNTN1 COL9A1 LDOC1 SULT1C2 CALHM6 PNLIPRP3 RHOH TTC39A PAGE2 PRKCQ WDFY4 KPLCE ADAM23 TNFSF11 NLGN4X ARHGEF4 KRT17 RASL10B IRX2 DLX5 SLC22A17 CXADR PCDHGA11 KRT8 KRT78 S100B THEMIS COL24A1 CDCP1 PNMA6A TGM1 FREM2 UTY ADRA2C SLAMF1 SIGLEC14 TPPP RASEF ADAMTS16 GRHL3 DLK1 CDH4 GJB3 HBA1 SFRP4 PSAPL1 EPYC CKMT2 XIRP1 ALDH1A3 IRX1 ADRA2A OC90 POMC KLHL13 ASPA SELP CNTFR INSC CAP2 SPRR2A SLC19A3 ATP1A3 GAGE12J LIMCH1 TCL1A LY6D STK26 MME WNT7B LGALS7B PDE1A EYA4 ROBO2 TC2N USP43 WFDC1 EPDR1 KRT19 CBLN2 TMEM255A GAP43 PTPRD CT45A1 CHAD PARP15 SEMA3D TSPOAP1 SMC1B SPTBN2 CILP CILP2 CDC42BPG PHGDH COCH TFF2 MOG TENM1 LCE1B CALML5 CRABP2 MAP2 PTGS2 TNNI3 LHFPL4 PAEP LRRN3 SDK2 CKMT1B AOAH AMPH NT5E KCNS1 PLEKHG4B NPTXR ST8SIA2 GJB2 CSMD1 VSNL1 UBD APCDD1L TMEM200B CPZ ELOVL2 CP GYG2 ABCA12 FCRL3 FOXE1 SIT1 NKAIN1 CD22 USP9Y PLA2R1 GAGE8 EPB41L4B KRT5 KDM5D FAT2 ARHGEF16 COL25A1 CD38 MT1E CDSN CCNO GJB1 GAL HSPB6 PTPRR LIFR CD19 APLP1 TNFSF13B DPEP3 TACSTD2 GAS2 AP3B2 LTK DDO SERPINB5 MPZ ENTPD2 MAGEA10 MASP1 B3GAT1 MEOX2 GBP1 ELAPOR2 IL11 ADGRF4 TLR10 KRT18 RBP1 LILRA4 CETP ZDBF2 TBX3 ZNF711 TLR8 PLEKHA6 CIDEA ALDH3B2 JAKMIP2 RFPL2 TYRP1 S100A7 KRT6A STAP1 TOX3 TRIM48 SBSN KLK6 MKRN3 TREM1 HAMP LCN10 DPYSL4 SRPX2 PRSS33 PRSS8 CPA3 COL8A1 SFRP1 SLC16A6 MCF2L CSAG1 RXRG ADCY1 MAPK15 SMPDL3B EPHX2 JPH1 GJA3 CATSPERT MAMDC2 CD247 PEG3 C3 SCN2A RBM11 L1CAM PMP2
Column: 41388_2021_1665_MOESM2_ESM.xlsx-Gene_clusters-Gene_Symbol
Caption: The assignments of samples and genes to clusters, as they appear on Figure 1

Paper: PMC7946641
